Paper: PMC9163351
Source: Rummagene, which extracts columns of genes from supplementary tables. Genes are given as human symbols even where the study used another organism, and not in the table's order.

Column: fimmu-13-892368.nxml--AUC_values_STFs; fimmu-13-892368.nxml--UniProtKB
Caption: nonpolar chemical bonds when combined with the IL-17 antagonist than the TNF-α antagonist ( **Table 3**)  Affinities of binding pockets of STFs and small ligandsPPARGZFPM2ZNF415HLXANHX
Genes (5): ZFPM2, HLX, ANHX, ZNF415, PPARG
